Paper: PMC3364466
Source: Rummagene, which extracts columns of genes from supplementary tables. Genes are given as human symbols even where the study used another organism, and not in the table's order.

Column: fgene-03-00094.nxml--Gene
Caption: that deregulated microRNAs target genes are commonly involved in metabolic (71 target genes of 1**3**)  MicroRNA deregulation in renal cell tumors, according to their function/pathway and target genes’LDHAHK1ZEB2/ZFHX1BLOXVEGFSEMA6AKCNAB1, KCNMA1
Genes (22): APAF1, CDH1, COL15A1, COL1A1, DAPK1, DKK2, DKK3, ESR1, ESR2, FHIT, JUP, PCDH17, PCDH8, PTGS2, RASSF1, SFRP1, SFRP2, SFRP4, SFRP5, SLIT2, TCF21, TIMP3

Column: fgene-03-00094.nxml--Target_gene_s
Genes (7): ERBB4, LRRC2, PRODH, PTPN13, SFRP1, VHL, ZFP36L1

Column: fgene-03-00094.nxml--Target_gene_s_1
Genes (5): HK1, LDHA, LOX, SEMA6A, VEGFA
